Paper: PMC12105270
Source: Rummagene, which extracts columns of genes from supplementary tables. Genes are given as human symbols even where the study used another organism, and not in the table's order.

Column: 13020_2025_1125_MOESM5_ESM.xlsx-Sheet1-GENE
Genes (698): ABCB1, ABCC1, ABCC9, ABCG2, ABL1, ACACB, ACE, ACHE, ACLY, ADA, ADAM17, ADAMTS5, ADK, ADORA1, ADORA2A, ADORA2B, ADORA3, ADRA1A, ADRA1D, ADRA2A, ADRA2B, ADRA2C, ADRB1, ADRB2, ADSS2, AGPAT2, AGTR1, AHCY, AHR, AKR1A1, AKR1B1, AKR1B10, AKR1C1, AKR1C2, AKR1C3, AKR1C4, AKT1, ALB, ALDH2, ALK, ALOX12, ALOX15, ALOX5, ALOX5AP, ALPG, ALPL, AMD1, AMY1A, ANPEP, AOC3, APEX1, APP, AR, ARG1, ATP4B, ATR, AURKA, AURKB, AVPR1A, AVPR2, AXL, BACE1, BACE2, BAD, BBOX1, BCAT2, BCHE, BCL2, BCL2A1, BCL2L1, BDKRB2, BIRC2, BRAF, BRD2, BRD3, BRD4, BTK, CA1, CA12, CA13, CA14, CA2, CA3, CA4, CA5A, CA5B, CA6, CA7, CA9, CACNA2D1, CAMK2B, CAPN1, CARM1, CASP1, CASP3, CASP6, CASP7, CASP8, CBFB, CBR1, CCKAR, CCNA2, CCNB3, CCNC, CCND1, CCNE1, CCNE2, CCR2, CCR3, CCR4, CCR5, CD38, CDA, CDC25A, CDC25B, CDC25C, CDC42, CDC45, CDK1, CDK2, CDK4, CDK5R1, CDK6, CDK8, CDK9, CES1, CES2, CFD, CFTR, CHEK1, CHEK2, CHRM1, CHRM2, CHRM3, CHRM4, CHRM5, CHRNA4, CHRNA7, CISD1, CLK1, CLK3, CLK4, CMA1, CNR1, CNR2, COMT, CPA1, CPA3, CRHR1, CSF1R, CSNK2A1, CSNK2A2, CTSB, CTSC, CTSD, CTSG, CTSH, CTSK, CTSL, CTSS, CX3CR1, CXCL2, CXCL8, CXCR1, CXCR2, CYP11B1, CYP11B2, CYP17A1, CYP19A1, CYP1A1, CYP1A2, CYP1B1, CYP26A1, CYP26B1, CYP2A6, CYP2C19, CYP2C9, CYP2D6, CYP3A4, CYP51A1, DAGLA, DAO, DAPK1, DDO, DGAT1, DHFR, DNMT1, DNMT3B, DOT1L, DPP4, DPP9, DRD2, DRD3, DRD4, DUT, DYRK1A, DYRK1B, ECE1, EDNRA, EDNRB, EGFR, EGLN1, EGLN2, EGLN3, EHMT1, EHMT2, EIF2AK2, EIF4H, ELANE, ENPP1, ENPP2, EP300, EPHA2, EPHB4, EPHX2, ERBB2, ERN1, ESR1, ESR2, ESRRA, ESRRB, EZH1, EZH2, EZR, F10, F2, F3, FAAH, FABP1, FABP2, FABP3, FABP4, FABP5, FAP, FASN, FBP1, FDFT1, FDPS, FFAR1, FFAR4, FGF1, FGF2, FGFR1, FGR, FHIT, FLT3, FLT4, FNTA, FOLH1, FTO, FUCA1, FUT4, FUT7, FYN, G6PD, GAA, GABBR1, GABRA1, GABRA2, GABRA5, GABRB3, GAPDH, GART, GBA1, GCG, GCGR, GCK, GDA, GGH, GLO1, GLRA1, GPBAR1, GPR17, GPR35, GRIA1, GRK1, GRK2, GRK3, GRK5, GRK6, GRM2, GRM5, GSK3A, GSK3B, GSR, GSTK1, GSTM2, GSTP1, HAO1, HCAR2, HCK, HCRTR1, HCRTR2, HDAC6, HDAC8, HEXA, HEXB, HIF1A, HK1, HK2, HMGCR, HNF4A, HPGD, HPGDS, HRAS, HRH1, HRH4, HSD11B1, HSD11B2, HSD17B1, HSD17B2, HSD17B3, HSP90AA1, HSP90AB1, HSP90B1, HSPA1A, HSPA5, HSPA8, HTR1A, HTR1D, HTR1F, HTR2A, HTR2B, HTR2C, HTR3A, HTR6, HTR7, IARS1, ICAM1, IDO1, IFNG, IGF1R, IGFBP1, IGFBP2, IGFBP3, IGFBP4, IGFBP5, IGFBP6, IKBKB, IL10, IL1B, IL2, IL4, IMPDH1, IMPDH2, INMT, INSR, IRAK4, ITGAL, JAK1, JAK2, JAK3, JUN, KCNA3, KCNH2, KCNK3, KDM1A, KDM2A, KDM3A, KDM4A, KDM4B, KDM4C, KDM4E, KDM5B, KDM5C, KDM6B, KDR, KEAP1, KIF11, KISS1R, KIT, KLK1, KLK2, KMO, KMT2A, LCK, LDHA, LDHB, LGALS3, LGALS7, LGALS9, LRRK2, LTA4H, LTB4R, LYN, MAOA, MAOB, MAP2K1, MAP3K14, MAP3K7, MAP3K8, MAP3K9, MAP4K4, MAPK1, MAPK10, MAPK14, MAPK8, MAPKAPK2, MAPT, MB, MCHR1, MCL1, MDM2, MELK, MERTK, MET, METAP1, METAP2, MGAM, MGLL, MGMT, MIF, MKNK1, MKNK2, MME, MMP1, MMP12, MMP13, MMP14, MMP16, MMP2, MMP3, MMP7, MMP8, MMP9, MPEG1, MPG, MPI, MPO, MTAP, MTOR, MYLK, NADK, NAE1, NAT1, NEK2, NEK6, NEU4, NFE2L2, NFKB1, NGFR, NMT1, NMUR2, NOS1, NOS2, NOX1, NOX4, NPC1L1, NPY5R, NQO1, NQO2, NR0B2, NR1H3, NR1H4, NR3C1, NR3C2, NRAS, NTRK1, NTRK2, NUAK1, ODC1, OGA, OGT, OPRD1, OPRK1, OPRM1, OXER1, OXTR, P2RX3, P2RX7, P2RY1, P2RY11, P2RY2, P2RY4, P2RY6, P4HA1, P4HTM, PABPC1, PARG, PARP1, PARP10, PARP2, PBK, PBRM1, PCNA, PDCD4, PDE10A, PDE1B, PDE2A, PDE3A, PDE3B, PDE4A, PDE4B, PDE4C, PDE4D, PDE5A, PDE7A, PDE9A, PDGFRA, PDGFRB, PDK1, PDPK1, PFKFB3, PGGT1B, PGR, PHF8, PI4KB, PIK3C3, PIK3CA, PIK3CB, PIK3CD, PIK3CG, PIK3R1, PIM1, PIM2, PKN1, PLA2G10, PLA2G1B, PLA2G2A, PLA2G4A, PLA2G5, PLAA, PLAT, PLAU, PLG, PLK1, PNMT, PNP, POLA1, POLB, PON1, PPARA, PPARD, PPARG, PPM1A, PREP, PRF1, PRKACA, PRKAG1, PRKCA, PRKCB, PRKCD, PRKCE, PRKCG, PRKCH, PRKCQ, PRKCZ, PRKD1, PRKDC, PRMT1, PRMT6, PRMT7, PRMT8, PSEN2, PTAFR, PTGDR, PTGDR2, PTGER1, PTGER2, PTGER3, PTGER4, PTGES, PTGES2, PTGFR, PTGIR, PTGS1, PTGS2, PTK2, PTK2B, PTK6, PTPN1, PTPN11, PTPN2, PTPN22, PTPN6, PTPRC, PTPRS, PYGB, PYGL, PYGM, QPCT, RAC1, RAF1, RARA, RARB, RARG, RARS1, RBP4, REN, ROCK1, ROCK2, RORA, RORB, RORC, RPS27, RPS6KA2, RPS6KA3, RPS6KB1, RXRA, RXRB, RXRG, SAE1, SCD, SELE, SELL, SELP, SERPINA6, SERPINE1, SETD2, SETD7, SETDB1, SHBG, SHH, SIGMAR1, SIRT2, SIRT3, SLC13A5, SLC16A1, SLC18A2, SLC1A3, SLC22A12, SLC22A6, SLC28A2, SLC28A3, SLC29A1, SLC37A4, SLC5A1, SLC5A11, SLC5A2, SLC5A7, SLC6A2, SLC6A3, SLC6A4, SLC9A1, SMARCA4, SMS, SMYD2, SNCA, SQLE, SRC, SRD5A2, SREBF2, SRM, SSTR1, SSTR2, SSTR3, SSTR4, ST3GAL3, ST6GAL1, STAT3, STK17B, STS, SUV39H1, SYK, TAAR1, TACR2, TACR3, TAS2R31, TBXA2R, TBXAS1, TEK, TERT, TGFBR1, TGM2, THRA, THRB, TK1, TK2, TLR4, TLR7, TLR8, TLR9, TNF, TNKS, TNKS2, TNNC1, TOP1, TOP2A, TP53, TPMT, TRPA1, TRPM8, TRPV1, TTR, TUBB1, TYK2, TYMS, TYR, TYRO3, UGT2B7, VCAM1, VCP, VDR, VEGFA, WEE1, XBP1, XDH, XIAP
